Source: Rummagene, which extracts columns of genes from supplementary tables. Genes are given as human symbols even where the study used another organism, and not in the table's order.

Genes (5): BAG6 C6orf47 CLIC1 GPANK1 PRB3
Column: sensors-25-07581.nxml-Table_3-Gate

Paper: PMC12736453
